Paper: PMC5951538
Source: Rummagene, which extracts columns of genes from supplementary tables. Genes are given as human symbols even where the study used another organism, and not in the table's order.

Column: pone.0197347.s001.xlsx-Sheet1-Unnamed_19
Caption: 22 SNPs were associated at a genome-wide level with antibodies present at day 0 (**S1 Table**)  Top 100 SNPs ranked by P-Value associated with each trait.Includes additive and dominance effects of each SNPs assuming 1) a common heritability for each SNP and 2) a simultaneous analysis, which allowed SNP effects to change heritability and environmental variance. Results obtained using a genomic relationship matrix and a pedigree relationship matrix are reported.(XLSX)  Click here for additional data file
Genes (143): SOX10, UMAD1, PLPPR5, HNF4G, NEDD9, KCNQ2, GLI2, NEBL, ASAP1, CDC14B, SDCCAG8, FAM135B, ITPKB, COP1, RNF144B, MYO16, ZBTB10, FSTL5, FADS2, CA10, PRPF6, ZDHHC24, LARGE1, NOTCH4, SNX22, ESRRG, UROD, ERI1, VAMP8, MTR, SLC17A9, LRP8, TMEM108, WWTR1, RMND5A, PRKCE, RETREG1, CADM1, ZFPM2, SIGLEC10, BCL2L11, PTPRC, WNK2, CERS1, LRRTM4, TPRG1, ALDH18A1, SEMA5A, BIRC7, ATP6V0D2, TGM1, PRR16, PTPRQ, SHISA6, DSCAM, MAST4, NCEH1, RSAD2, REV3L, RNF220, THUMPD1, ZFAT, HPSE2, MUC13, SRP9, CES3, TTC28, GDF10, PDE4D, KCND2, VWA8, CENPQ, TFIP11, KMT5B, HK3, NUP155, SEMA3C, ABCA1, VIPAS39, FADS1, DISP2, PTPRT, NLRP8, FBL, DNAJC5, LHFPL3, KCTD16, TPD52L2, GRM8, CD177, IQGAP1, MMUT, STAB2, DENND1B, PTDSS1, RIMS2, RDH8, DNAH14, SLC25A21, TLR5, PSD3, DCDC2, ZBTB20, CELSR1, FAM120A, SAP30BP, SERTAD2, MARCHF1, LIG1, CHRNA4, TNS3, CHST9, PRMT9, RNF38, CNTN4, ADAMTS20, MGAT5, CTNND2, TRIM25, JAKMIP1, CCDC102B, SDC2, CUBN, MYO7A, IPO11, TGM6, CASZ1, RBM18, KCNJ6, ZCCHC7, DCAF4, MAST2, ZNF853, FAH, SASH1, PBX1, SETD2, RNF130, HERC4, YTHDF1, AMOTL2, ACSM4, NRXN2
